Paper: PMC8107269
Source: Rummagene, which extracts columns of genes from supplementary tables. Genes are given as human symbols even where the study used another organism, and not in the table's order.

Column: fvets-08-666283.nxml--Clustering
Caption: isolates. The remaining 14 (24.45%) M. bovis isolates had the spoligotype described as orphans (**Table 2**)  Spoligotypes of 55 Mycobacterium bovis isolatesG1G2G3G4G5G6G7G8
Genes (6): BAG6, PRB3, C6orf47, CLIC1, MSH5, GPANK1
